Paper: PMC6625445
Source: Rummagene, which extracts columns of genes from supplementary tables. Genes are given as human symbols even where the study used another organism, and not in the table's order.

Column: mmr-20-02-1781.nxml--Genes
Caption: GCF2, Bcl-2, Bax, Cleaved caspase-3, cyclin E, CDK2, P21 and GAPDH are listed in **Table I**  Primers for reverse transcription-quantitative PCRGCF2Bcl-2Cleaved caspase-3Cyclin ECDK2p21GAPDH
Genes (5): LRRFIP1, BCL2, TCEAL1, CDK2, GAPDH
